Source: Rummagene, which extracts columns of genes from supplementary tables. Genes are given as human symbols even where the study used another organism, and not in the table's order.

Genes (718): ABCB7, ABHD16A, ABHD3, ACADL, ACADVL, ACD, ACOT8, ACOX1, ACP1, ACSBG1, ACSL5, ADAM2, ADAMTS12, ADAMTS14, ADAMTS18, ADAMTS20, ADCK1, ADCY9, ADGRE1, ADGRF1, ADGRF5, ADGRG2, ADGRG3, ADIPOQ, ADRA1D, AEBP1, AFF3, AFM, AFTPH, AIPL1, AKAP10, AKAP12, AKAP13, AKAP6, AKAP9, ALCAM, ALDH1L1, ALG5, AMPD2, AMZ2, ANAPC1, ANAPC4, ANGPTL4, ANGPTL8, ANKIB1, ANKRD12, ANKS1A, ANKS3, ANO2, ANO3, ANXA7, AP1M2, APEX2, APOB, APOBEC1, APOH, ARHGAP18, ARHGAP29, ARHGAP45, ARHGEF10L, ARHGEF11, ARL6IP4, ARSK, ARVCF, ASB12, ASCC1, ASCL4, ATAD5, ATF4, ATF6B, ATG16L2, ATOSA, ATP13A3, ATP2A1, ATP2B4, ATP8A1, ATP8A2, ATRN, AURKAIP1, BCAM, BCAN, BCO2, BDP1, BEST2, BFSP1, BICC1, BICRA, BIRC3, BLM, BMP6, BOD1L1, BPIFC, BRD4, BRF2, BSN, BUB1, C10orf105, C10orf71, C11orf16, C11orf42, C16orf54, C1RL, C1orf116, C1orf35, C4BPA, C5, C6, C6orf132, C6orf58, C8B, CABYR, CACNA1E, CACNA1F, CACNA1G, CADM2, CAMKK1, CCDC116, CCDC14, CCDC157, CCDC171, CCDC66, CCDC73, CCDC81, CCPG1, CCR7, CD109, CD19, CD200, CD248, CD300LG, CDC14B, CDC23, CDC42BPG, CDC45, CDCP1, CDH3, CDHR3, CEMIP2, CEND1, CEP128, CEP170, CEP290, CFAP161, CFAP263, CFAP65, CFP, CHDH, CHRD, CHTF18, CHUK, CLEC4D, CLMN, CNOT12, CNST, COL16A1, COL17A1, COL22A1, COL3A1, COL4A1, COL4A4, COL4A5, COL4A6, COX16, COX7A2L, CPA6, CPAP, CPED1, CPNE5, CPXM1, CRACR2B, CSF3R, CTCFL, CTNS, CWF19L2, CXCR3, CYP17A1, DARS2, DAXX, DBR1, DBT, DCHS1, DCHS2, DDRGK1, DDX10, DENND3, DEPP1, DHCR7, DHODH, DHX37, DHX57, DHX9, DLEC1, DLL4, DMWD, DNMBP, DOK7, DQX1, DRC7, DUSP11, DUSP5, EFCAB6, EFHB, EIPR1, ELOVL1, ELP2, ENPP1, ENPP2, ENTHD1, ENTREP1, ENTREP2, EOMES, ERCC6, ERI2, ERICH3, ERMARD, ERN1, ERN2, ESYT3, ETAA1, ETFBKMT, ETS1, ETV2, EXO5, F10, F3, F8, FAAP100, FAF1, FAM120B, FAM151A, FAM163A, FAM167A, FAM193A, FANCD2, FANCE, FANCF, FASN, FAT4, FBF1, FBXO6, FGA, FGD3, FGD5, FH, FHAD1, FMO3, FOXH1, FOXI3, FRA10AC1, FRAS1, FREM2, FRMD5, FSAF1, FUCA1, FXR2, FYCO1, GAL, GALNT15, GALNT5, GAPDHS, GCC1, GCC2, GCM2, GDF2, GDF9, GDPD3, GEN1, GHRL, GIGYF2, GK5, GM2A, GNB1L, GNPAT, GOLGA5, GPATCH4, GPR107, GRB7, GRIP1, GSTZ1, GTF3C1, GTSE1, HABP2, HACL2, HAO2, HEATR9, HFM1, HIPK4, HIVEP3, HMGCR, HPGD, HPS4, HPSE, HS3ST1, HSD17B13, HTATSF1, HTR6, HTT, HYAL2, ICE1, ICE2, ICOS, IGFBP3, IGSF6, IL12RB2, IL1RN, IL21, IL22RA1, IL23R, IL33R, ILDR1, IQCC, IQCF1, IRAK2, ISM1, ISM2, ITGAE, ITIH1, ITIH4, IZUMO1, JADE3, JCHAIN, JHY, JMJD1C, KARS1, KAT14, KAT6B, KATNIP, KBTBD12, KCTD19, KDM4C, KIAA1755, KIF12, KIF22, KITLG, KLHDC7A, KLK6, KMT2C, KMT2E, KRI1, KRT36, KRT78, KRT84, L3HYPDH, LAMB3, LARGE2, LARS2, LATS1, LBX2, LCA5, LCP2, LCT, LDHD, LDLRAP1, LEPR, LETMD1, LGALS3BP, LGMN, LIG3, LIPC, LIPK, LMF2, LRP10, LRP8, LRRC56, LRRC63, LRRFIP2, LSG1, LTBP1, LTBP3, MAK, MAP1A, MAP1B, MAP7D3, MARF1, MARS2, MATK, MATN4, MAVS, MBOAT1, MEP1A, MFN2, MIA3, MIEF2, MIP, MLH3, MMAA, MOK, MORN1, MRE11, MRPL18, MRPL58, MRPS28, MRPS9, MS4A2, MTG2, MTHFD1, MTIF2, MTMR3, MTMR7, MUS81, MYH3, MYO18B, MYOM3, MYRIP, MZF1, NBEAL1, NCAPH, NDUFS5, NEIL2, NEK4, NES, NFE2L3, NIBAN1, NLRC5, NLRP5, NME8, NOC2L, NOS2, NPHP3, NPHS1, NSMCE1, NUP210L, NUSAP1, NVL, NYAP1, OCLN, ODAD1, OGN, OIP5, OMA1, ORC2, OSBPL2, OSBPL9, OSCP1, OSER1, OSGIN1, P2RX4, PACS2, PADI4, PAPLN, PAPPA2, PARD3, PARP14, PARP2, PASK, PCK1, PDE3B, PDE4DIP, PDHX, PDSS1, PECAM1, PERM1, PGAP3, PGLYRP2, PGRMC1, PIEZO2, PIK3C2B, PITRM1, PIWIL2, PJA2, PKD1, PKMYT1, PLA1A, PLA2G4F, PLCB3, PLCG2, PLEKHG1, PLEKHH1, PLEKHM3, PLK3, PLSCR4, PML, PMVK, PODXL2, POLA2, POLD1, POLR1H, POLRMT, PPEF1, PPFIA4, PPP1R15B, PPRC1, PRAM1, PRELP, PREPL, PRF1, PRIMPOL, PRKAG3, PRODH2, PROM2, PRRC2A, PRSS27, PTGR1, PTS, PWWP3A, QTRT1, RAB34, RABL6, RAPH1, RASSF4, RBKS, RBM44, RCN3, REC8, RFNG, RHBDL2, RIF1, RIPOR1, RMDN2, RMP64, RNF157, RNF44, RPGR, RPS6KC1, RREB1, RTL9, RUBCNL, RWDD2B, SACK1G, SARM1, SBF2, SCAMP3, SCFD2, SCN3A, SCN4A, SCNN1A, SCYL3, SDE2, SEC16A, SEC23IP, SEMA3B, SEMA3D, SENP6, SERPINA11, SERPINF2, SERPING1, SETBP1, SETX, SHROOM1, SIAE, SIGLEC1, SIN3B, SLC16A9, SLC17A1, SLC19A1, SLC19A2, SLC22A16, SLC27A1, SLC27A6, SLC28A1, SLC36A2, SLC37A2, SLC39A4, SLC39A7, SLC5A12, SLC60A1, SLC68A1, SLC6A12, SLC7A2, SLX4, SMPD1, SMYD4, SNTN, SNX11, SOAT2, SPAG9, SPATC1, SPDEF, SPINK6, SPR, SPRTN, SRBD1, SRD5A3, SRFBP1, SSPN, ST18, ST6GALNAC2, STAG3, STARD13, STARD8, STIL, STK24, STOX1, STOX2, STRN4, SUSD1, SWSAP1, SWT1, SYCP2L, SYDE1, SYNE3, SYNE4, SYNPO2, SYNRG, SYT16, SYTL4, SYTL5, TAF1B, TAPBP, TARBP1, TBC1D2, TBC1D31, TBC1D32, TBL3, TBX10, TCF3, TCN2, TCP11L2, TCTN3, TDRD1, TEFM, TERF2IP, TESK2, TEX11, TFR2, TFRC, TGM3, THBD, THBS2, THUMPD2, TINF2, TIPIN, TJP2, TKT, TLR3, TM7SF3, TMEM101, TMEM108, TMEM131L, TMEM38B, TMPRSS13, TMPRSS4, TNC, TNF, TNS4, TONSL, TOP2A, TP53, TP53BP1, TRAK2, TRAP1, TRMT10C, TRPC4, TRPM6, TRPV1, TRPV6, TSC22D2, TSGA10IP, TSHZ3, TTC12, TTC21A, TTC24, TTI1, TTI2, TTLL4, TXNDC11, TXNDC15, TYMS, UBE4B, UBXN11, UMODL1, UNC45A, URB1, UROC1, USP10, USP36, USP43, USPL1, UTP20, UTP3, VAV1, VMO1, VRK3, VSIR, WDFY4, WDHD1, WDR86, WDR90, WNK2, WNK3, XKR9, XRCC1, XRCC5, YTHDF1, ZBTB10, ZC3H3, ZC3H6, ZC3HAV1, ZFAND2A, ZFHX3, ZFPM1, ZFYVE16, ZFYVE26, ZMAT1, ZMYM5, ZMYND15, ZNF106, ZNF142, ZNF169, ZNF185, ZNF23, ZNF292, ZNF382, ZNF394, ZNF407, ZNF408, ZNF438, ZNF451, ZNF454, ZNF473, ZNF644, ZNF687, ZNF804A, ZNHIT2, ZP2, ZSCAN10, ZSWIM3, ZZZ3
Column: mmc6.xlsx-Table_S5-Unnamed_60

Genes (717): ABCB7, ABHD16A, ABHD3, ACADL, ACADVL, ACD, ACOT8, ACOX1, ACP1, ACSBG1, ACSL5, ADAM2, ADAMTS12, ADAMTS14, ADAMTS18, ADAMTS20, ADCK1, ADCY9, ADGRE1, ADGRF1, ADGRF5, ADGRG2, ADGRG3, ADIPOQ, ADRA1D, AEBP1, AFF3, AFM, AFTPH, AIPL1, AKAP10, AKAP12, AKAP13, AKAP6, AKAP9, ALCAM, ALDH1L1, ALG5, AMPD2, AMZ2, ANAPC1, ANAPC4, ANGPTL4, ANGPTL8, ANKIB1, ANKRD12, ANKS1A, ANKS3, ANO2, ANO3, ANXA7, AP1M2, APEX2, APOB, APOBEC1, APOH, ARHGAP18, ARHGAP29, ARHGAP45, ARHGEF10L, ARHGEF11, ARL6IP4, ARSK, ARVCF, ASB12, ASCC1, ASCL4, ATAD5, ATF4, ATF6B, ATG16L2, ATOSA, ATP13A3, ATP2A1, ATP2B4, ATP8A1, ATP8A2, ATRN, AURKAIP1, BCAM, BCAN, BCO2, BDP1, BEST2, BFSP1, BICC1, BICRA, BIRC3, BLM, BMP6, BOD1L1, BPIFC, BRD4, BRF2, BSN, BUB1, C10orf105, C10orf71, C11orf16, C11orf42, C16orf54, C1RL, C1orf116, C1orf35, C4BPA, C5, C6, C6orf132, C6orf58, C8B, CABYR, CACNA1E, CACNA1F, CACNA1G, CADM2, CAMKK1, CCDC116, CCDC14, CCDC157, CCDC171, CCDC66, CCDC73, CCDC81, CCPG1, CCR7, CD109, CD19, CD200, CD248, CD300LG, CDC14B, CDC23, CDC42BPG, CDC45, CDCP1, CDH3, CDHR3, CEMIP2, CEND1, CEP128, CEP170, CEP290, CFAP161, CFAP263, CFAP65, CFP, CHDH, CHRD, CHTF18, CHUK, CLEC4D, CLMN, CNOT12, CNST, COL16A1, COL17A1, COL22A1, COL3A1, COL4A1, COL4A4, COL4A5, COL4A6, COX16, COX7A2L, CPA6, CPAP, CPED1, CPNE5, CPXM1, CRACR2B, CSF3R, CTCFL, CTNS, CWF19L2, CXCR3, CYP17A1, DARS2, DAXX, DBR1, DBT, DCHS1, DCHS2, DDRGK1, DDX10, DENND3, DEPP1, DHCR7, DHODH, DHX37, DHX57, DHX9, DLEC1, DLL4, DMWD, DNMBP, DOK7, DQX1, DRC7, DUSP11, DUSP5, EFCAB6, EFHB, EIPR1, ELOVL1, ELP2, ENPP1, ENPP2, ENTHD1, ENTREP1, ENTREP2, EOMES, ERCC6, ERI2, ERICH3, ERMARD, ERN1, ERN2, ESYT3, ETAA1, ETFBKMT, ETS1, ETV2, EXO5, F10, F3, F8, FAAP100, FAF1, FAM120B, FAM151A, FAM163A, FAM167A, FAM193A, FANCD2, FANCE, FANCF, FASN, FAT4, FBF1, FBXO6, FGA, FGD3, FGD5, FH, FHAD1, FMO3, FOXH1, FOXI3, FRA10AC1, FRAS1, FREM2, FRMD5, FSAF1, FUCA1, FXR2, FYCO1, GAL, GALNT15, GALNT5, GAPDHS, GCC1, GCC2, GCM2, GDF2, GDF9, GDPD3, GEN1, GHRL, GIGYF2, GK5, GM2A, GNB1L, GNPAT, GOLGA5, GPATCH4, GPR107, GRB7, GRIP1, GSTZ1, GTF3C1, GTSE1, HABP2, HACL2, HAO2, HEATR9, HFM1, HIPK4, HIVEP3, HMGCR, HPGD, HPS4, HPSE, HS3ST1, HSD17B13, HTATSF1, HTR6, HTT, HYAL2, ICE1, ICE2, ICOS, IGFBP3, IGSF6, IL12RB2, IL1RN, IL21, IL22RA1, IL23R, IL33R, ILDR1, IQCC, IQCF1, IRAK2, ISM1, ISM2, ITGAE, ITIH1, ITIH4, IZUMO1, JADE3, JCHAIN, JHY, JMJD1C, KARS1, KAT14, KAT6B, KATNIP, KBTBD12, KCTD19, KDM4C, KIAA1755, KIF12, KIF22, KITLG, KLHDC7A, KLK6, KMT2C, KMT2E, KRI1, KRT36, KRT78, KRT84, L3HYPDH, LAMB3, LARGE2, LARS2, LATS1, LBX2, LCA5, LCP2, LCT, LDHD, LDLRAP1, LEPR, LETMD1, LGALS3BP, LGMN, LIG3, LIPC, LIPK, LMF2, LRP10, LRP8, LRRC56, LRRC63, LRRFIP2, LSG1, LTBP1, LTBP3, MAK, MAP1A, MAP1B, MAP7D3, MARF1, MARS2, MATK, MATN4, MAVS, MBOAT1, MEP1A, MFN2, MIA3, MIEF2, MIP, MLH3, MMAA, MOK, MORN1, MRE11, MRPL18, MRPL58, MRPS28, MRPS9, MS4A2, MTG2, MTHFD1, MTIF2, MTMR3, MTMR7, MUS81, MYH3, MYO18B, MYOM3, MYRIP, MZF1, NBEAL1, NCAPH, NDUFS5, NEIL2, NEK4, NES, NFE2L3, NIBAN1, NLRC5, NLRP5, NME8, NOC2L, NOS2, NPHP3, NPHS1, NSMCE1, NUP210L, NUSAP1, NVL, NYAP1, OCLN, ODAD1, OGN, OIP5, OMA1, ORC2, OSBPL2, OSBPL9, OSCP1, OSER1, OSGIN1, P2RX4, PACS2, PADI4, PAPLN, PAPPA2, PARD3, PARP14, PARP2, PASK, PCK1, PDE3B, PDE4DIP, PDHX, PDSS1, PECAM1, PERM1, PGAP3, PGLYRP2, PGRMC1, PIEZO2, PIK3C2B, PITRM1, PIWIL2, PJA2, PKD1, PKMYT1, PLA1A, PLA2G4F, PLCB3, PLCG2, PLEKHG1, PLEKHH1, PLEKHM3, PLK3, PLSCR4, PML, PMVK, PODXL2, POLA2, POLD1, POLR1H, POLRMT, PPEF1, PPFIA4, PPP1R15B, PPRC1, PRAM1, PRELP, PREPL, PRF1, PRIMPOL, PRKAG3, PRODH2, PROM2, PRRC2A, PRSS27, PTGR1, PTS, QTRT1, RAB34, RABL6, RAPH1, RASSF4, RBKS, RBM44, RCN3, REC8, RFNG, RHBDL2, RIF1, RIPOR1, RMDN2, RMP64, RNF157, RNF44, RPGR, RPS6KC1, RREB1, RTL9, RUBCNL, RWDD2B, SACK1G, SARM1, SBF2, SCAMP3, SCFD2, SCN3A, SCN4A, SCNN1A, SCYL3, SDE2, SEC16A, SEC23IP, SEMA3B, SEMA3D, SENP6, SERPINA11, SERPINF2, SERPING1, SETBP1, SETX, SHROOM1, SIAE, SIGLEC1, SIN3B, SLC16A9, SLC17A1, SLC19A1, SLC19A2, SLC22A16, SLC27A1, SLC27A6, SLC28A1, SLC36A2, SLC37A2, SLC39A4, SLC39A7, SLC5A12, SLC60A1, SLC68A1, SLC6A12, SLC7A2, SLX4, SMPD1, SMYD4, SNTN, SNX11, SOAT2, SPAG9, SPATC1, SPDEF, SPINK6, SPR, SPRTN, SRBD1, SRD5A3, SRFBP1, SSPN, ST18, ST6GALNAC2, STAG3, STARD13, STARD8, STIL, STK24, STOX1, STOX2, STRN4, SUSD1, SWSAP1, SWT1, SYCP2L, SYDE1, SYNE3, SYNE4, SYNPO2, SYNRG, SYT16, SYTL4, SYTL5, TAF1B, TAPBP, TARBP1, TBC1D2, TBC1D31, TBC1D32, TBL3, TBX10, TCF3, TCN2, TCP11L2, TCTN3, TDRD1, TEFM, TERF2IP, TESK2, TEX11, TFR2, TFRC, TGM3, THBD, THBS2, THUMPD2, TINF2, TIPIN, TJP2, TKT, TLR3, TM7SF3, TMEM101, TMEM108, TMEM131L, TMEM38B, TMPRSS13, TMPRSS4, TNC, TNF, TNS4, TONSL, TOP2A, TP53, TP53BP1, TRAK2, TRAP1, TRMT10C, TRPC4, TRPM6, TRPV1, TRPV6, TSC22D2, TSGA10IP, TSHZ3, TTC12, TTC21A, TTC24, TTI1, TTI2, TTLL4, TXNDC11, TXNDC15, TYMS, UBE4B, UBXN11, UMODL1, UNC45A, URB1, UROC1, USP10, USP36, USP43, USPL1, UTP20, UTP3, VAV1, VMO1, VRK3, VSIR, WDFY4, WDHD1, WDR86, WDR90, WNK2, WNK3, XKR9, XRCC1, XRCC5, YTHDF1, ZBTB10, ZC3H3, ZC3H6, ZC3HAV1, ZFAND2A, ZFHX3, ZFPM1, ZFYVE16, ZFYVE26, ZMAT1, ZMYM5, ZMYND15, ZNF106, ZNF142, ZNF169, ZNF185, ZNF23, ZNF292, ZNF382, ZNF394, ZNF407, ZNF408, ZNF438, ZNF451, ZNF454, ZNF473, ZNF644, ZNF687, ZNF804A, ZNHIT2, ZP2, ZSCAN10, ZSWIM3, ZZZ3
Column: mmc6.xlsx-Table_S5-Unnamed_61

Genes (164): ABCA5, ACOD1, ADAM32, ADAMTS20, ADGRA2, ADPRHL1, AFP, AIPL1, AKAP9, ALDH3A2, AMHR2, AMTN, ANKRD10, ANLN, ANO5, APOA5, ASH1L, ATP7A, BAG1, BAIAP3, BMAL2, BUB1, CAMSAP3, CAPZB, CASP8AP2, CASR, CATSPERD, CCR8, CD109, CDH16, CFAP251, CHAT, CHST10, CLCC1, CLSTN2, COLEC12, CPM, CTTN, DDX49, DENND4C, DIPK1C, DLD, DMKN, DNAJB1, DOCK10, DRAXIN, ELOVL5, ERBIN, ERMN, EXOC6B, F10, F2, FAM135A, FAM180A, FAT4, FBXO41, FGD6, FLNB, FRAS1, FREM1, FRY, GAS6, GDA, GNPAT, GOLGA5, GPC4, GPNMB, GPR119, GPR161, GPR39, HDAC6, HFM1, HNRNPUL1, HROB, IGF2R, IGSF8, IL7R, ITGA10, ITGA7, JPH3, KCNK5, KHK, KIF27, LACTBL1, LAMA1, LAT2, LCMT2, LGSN, LRGUK, LRRC34, LRRCC1, LTO1, MARK3, MASTL, MBOAT1, MLC1, MPND, NFATC1, NLRC5, NOP10, NOP9, NOXO1, NRDE2, NUB1, NUCB2, NUTM1, P2RY6, PADI1, PAPPA2, PCNX4, PDCL2, PDE3B, PHLPP1, PIGQ, PIWIL2, PKD1, PLCL2, PLXNC1, POLD1, PRDM10, PTGER4, PTPRN, PTX3, RANBP2, REPS2, RIT1, RNF20, RREB1, RTKN2, SCN10A, SEMA3D, SF3B3, SLC24A1, SLC28A1, SLC35E4, SLC7A1, SMC5, SNAP29, SNX31, STRA8, STX18, SYT11, TANK, TASOR, TCP11L1, TDP2, TDRD9, TEKTL1, TET3, TMEM130, TMEM214, TMEM97, TNR, TSNAXIP1, UBE4A, WARS2, WAS, WHAMM, ZC3H14, ZC3H3, ZNF142, ZNF358, ZNF462, ZNHIT6
Column: mmc6.xlsx-Table_S5-Unnamed_65; mmc6.xlsx-Table_S5-Unnamed_66

Genes (1136): AAGAB, AATF, ABCA12, ABCB8, ABCC2, ABCF3, ABHD12, ABRA, ACADSB, ACAT1, ACBD5, ACD, ACE2, ACOT11, ACOT8, ACP1, ACRBP, ADAM17, ADAM23, ADAM33, ADAMTS16, ADAMTS18, ADAMTS2, ADAMTSL4, ADAR, ADAT1, ADCY10, ADD2, ADGRD1, ADGRE5, AEN, AFTPH, AGBL5, AGMAT, AGPS, AHI1, AIF1L, AIRE, AK9, AKAP11, AKAP13, AKAP6, AKTIP, ALG6, ALK, ALPK3, AMBP, AMFR, AMOT, ANAPC1, ANGEL1, ANGPTL4, ANKEF1, ANKIB1, ANKLE2, ANKRD22, ANKRD24, ANKRD33B, ANO6, AOAH, AP2A2, AP3D1, AP5Z1, APBB1, APEX2, APOB, APOBEC1, APOH, ARG1, ARHGAP27, ARHGAP32, ARHGEF10, ARHGEF10L, ARHGEF28, ARHGEF7, ARID3B, ARID3C, ARMC2, ARMC3, ARSG, ARVCF, ASB14, ASB9, ASRGL1, ATAD5, ATF4, ATG10, ATM, ATP7B, AWAT2, BAALC, BARHL2, BAZ1A, BAZ2B, BCAR3, BCL2L14, BDP1, BEST3, BFSP2, BICRAL, BIN2, BLZF1, BPI, BRF2, BRINP3, BSN, BTBD16, BTNL9, C10orf71, C10orf90, C17orf75, C1QTNF1, C1QTNF6, C1orf141, C1orf185, C2CD3, C4orf33, C5, C6, C6orf58, C6orf89, C7, C8B, C8orf34, C8orf74, C9orf152, CABP4, CACNA1F, CACNA1I, CACTIN, CALHM2, CALHM6, CAMK2G, CAMSAP1, CAP2, CAPN10, CAPN15, CAPRIN2, CARD10, CATSPER4, CAV1, CBLN3, CCBE1, CCDC141, CCDC146, CCDC157, CCDC178, CCDC183, CCDC27, CCDC30, CCDC38, CCDC40, CCDC71, CCDC73, CCDC78, CCDC82, CCDC83, CCDC91, CCK, CCPG1, CCR4, CCR7, CCRL2, CD101, CD163, CD180, CD2, CD2AP, CD44, CD82, CD86, CD93, CDC123, CDC14A, CDC25A, CDC45, CDCA5, CDCP1, CDH10, CDH3, CDK13, CDK5RAP2, CDKL5, CEND1, CENPC, CENPE, CENPK, CENPN, CENPQ, CENPX, CEP128, CEP250, CEP85, CFAP119, CFAP251, CFAP43, CFAP58, CFAP69, CFP, CHAF1A, CHAF1B, CHCHD2, CHCT1, CHGB, CHST12, CHURC1, CIART, CIC, CIP2A, CKMT2, CLCC1, CLDN18, CLEC1B, CLEC4E, CLEC4F, CLHC1, CLIP1, CMKLR1, CMKLR2, CNOT12, CNPY4, CNTNAP4, CNTRL, COG1, COG5, COL12A1, COL13A1, COL14A1, COL17A1, COL1A2, COL22A1, COL25A1, COL4A2, COL4A5, COL6A6, COMTD1, COQ8A, COQ9, CP, CPA1, CPA5, CPAP, CPD, CPED1, CPS1, CPT1A, CPT1C, CPVL, CPXM1, CRCP, CRISPLD1, CRPPA, CRYBG1, CRYBG2, CSN2, CTC1, CTCFL, CTNS, CTSH, CTSW, CTTN, CTTNBP2NL, CTU2, CX3CR1, CXCL16, CYP17A1, CYP4V2, CYTIP, DAW1, DBF4, DBH, DCBLD2, DCHS1, DCHS2, DCLK3, DCLRE1A, DCLRE1B, DCT, DDIAS, DDX24, DENND1A, DENND1C, DEPDC1, DEPP1, DHTKD1, DHX29, DHX36, DHX37, DIS3L, DISP1, DLEC1, DMRTB1, DNAH8, DNAI7, DNAJB1, DNMT1, DPH7, DRC9, DSC2, DTX2, DUSP8, DYNC2I1, DYNC2I2, E2F1, E2F7, E4F1, EARS2, EBPL, EFNA1, EGFR, EHBP1L1, EHF, EIF2B3, EIF4G3, ELAC2, ELAPOR1, ELMOD3, ELP6, ENPP5, ENTPD2, ENTREP1, EPB41L2, EPB41L5, EPB42, EPG5, EPGN, ERAP1, ERCC6L, ERGIC2, ERI2, ERP27, ESYT1, ETAA1, EVC, EVC2, EVPL, EXO1, EYA2, F11R, F13A1, F5, F9, FAM120B, FAM124A, FAM151A, FAM161A, FAM193A, FAM20C, FAM216B, FAM81B, FANCA, FANCC, FANCD2, FBF1, FBLN5, FBXO38, FBXO47, FBXO5, FBXO6, FCHO1, FGD5, FGD6, FGG, FHL5, FHOD1, FIGNL2, FKBP15, FKBP7, FLII, FLT1, FLYWCH1, FMO2, FN3K, FNBP4, FNDC7, FNIP1, FNIP2, FRAS1, FREM1, FREM2, FRMD4A, FRMPD1, FRYL, FSIP1, FTSJ3, FUS, FXR2, FYCO1, G2E3, GABBR1, GABRQ, GADD45G, GAL, GALNT3, GANC, GARNL3, GAS2L3, GAS6, GBGT1, GC, GCC1, GCC2, GCLM, GCM2, GCNT1, GEN1, GFM2, GIGYF2, GINS4, GIT1, GLB1L, GLDN, GLE1, GLTPD2, GMNC, GOLGA1, GOLGA5, GOLGB1, GOLM1, GOT1, GPA33, GPAT2, GPATCH11, GPC1, GPNMB, GPR107, GPR149, GPR156, GPR55, GPR84, GPRIN3, GRB7, GSTCD, GTPBP10, GUCY2C, GZMK, H6PD, HCN2, HDAC4, HEATR3, HEBP2, HECW1, HELB, HENMT1, HEXIM2, HFE, HFM1, HINT2, HIVEP3, HKDC1, HLCS, HMGXB4, HMOX1, HNMT, HOMER3, HORMAD2, HPS3, HROB, HSDL2, HSPG2, HTATSF1, HTR3B, HUWE1, HVCN1, IARS1, ICAM2, ICE1, IER2, IFNG, IFT57, IGDCC4, IGF2R, IGFALS, IGHMBP2, IGSF6, IHO1, IL17RC, IL17RD, IL18R1, IL33, IL7R, ILK, INHBC, INTU, INVS, IPO4, IRAK1, ITFG1, ITFG2, ITGB7, IYD, JADE1, JADE3, JCAD, JUNB, KANK2, KANK3, KAT2B, KATNIP, KCNA6, KCNE2, KCNMA1, KCNU1, KDM4C, KIAA0319L, KIAA0586, KIAA0753, KIAA1328, KIAA1614, KIAA1671, KIAA1755, KIF17, KIF5A, KIFC2, KIRREL2, KLC4, KLF11, KLHDC9, KMT2C, KNDC1, KRT84, LAD1, LAG3, LAMA1, LAMA2, LAMA3, LAMA4, LAMB3, LAMC3, LARP1B, LARS1, LBP, LCA5, LCT, LDB3, LDLR, LEMD3, LENG8, LEP, LEPR, LIFR, LIPK, LMNA, LMTK2, LRAT, LRBA, LRFN2, LRFN4, LRGUK, LRIF1, LRRC15, LRRC63, LRRC69, LRRCC1, LRRIQ4, LRRK1, LRRK2, LRSAM1, LVRN, LYAR, LYPD3, LYPD4, LYSMD2, LYST, LZTS2, M1AP, MAGI3, MAMDC2, MAN2C1, MANSC4, MAP1A, MAP1B, MAP3K20, MAP3K4, MAP3K5, MAP4K3, MAP7D2, MARCHF10, MAST4, MASTL, MATN4, MBD6, MBOAT1, MCM10, MCM3AP, MCM9, MCOLN3, MCTP1, MDC1, ME2, MEFV, MEI1, MELTF, MEP1A, METTL22, METTL25B, MIA3, MICAL1, MILR1, MIS18BP1, MLH1, MMP8, MORN1, MOV10, MOV10L1, MPHOSPH9, MPND, MRE11, MRM3, MROH2B, MRPL35, MRPS26, MSANTD1, MST1, MTHFD1, MUC13, MUC15, MVD, MYBPC1, MYBPH, MYL7, MYO10, MYO18B, MYO5C, MYOC, MYOF, NAGPA, NCAPD2, NCAPD3, NCAPG, NCAPH, NCF1, NCKAP5, NCOA4, NDUFA10, NDUFAF2, NDUFB2, NEDD9, NEIL1, NEK2, NEK4, NEO1, NET1, NEU1, NFKBIL1, NID2, NISCH, NKX6-1, NLRC5, NLRP3, NLRP5, NOBOX, NOTCH3, NOTCH4, NOXO1, NPAS3, NPHP4, NR0B2, NR3C1, NRDE2, NSMCE4A, NSUN5, NTF4, NUP133, NUP160, NUP42, NUTM1, OBSL1, OCA2, OGFR, OGFRL1, OMA1, ORC2, ORC6, OSBP2, OSBPL2, OTUB2, OTUD4, OTUD7B, OXR1, OXTR, P2RX1, P2RY14, PADI2, PALD1, PAPLN, PAPPA, PAPPA2, PARPBP, PASK, PATL1, PBXIP1, PCCA, PCGF5, PCNX3, PCOLCE, PCSK7, PDCD11, PDCL2, PDCL3, PDE4DIP, PDGFRB, PDGFRL, PDIA5, PDLIM5, PDXDC1, PDZD2, PEMT, PEX1, PFAS, PGCKA1, PHACTR2, PHACTR4, PHLDB3, PHLPP2, PHRF1, PHYHD1, PIGG, PIGR, PIH1D1, PIK3C2G, PITPNA, PITPNM2, PIWIL2, PKD1, PKHD1, PKHD1L1, PLA2G4F, PLAGL1, PLAU, PLB1, PLBD1, PLCD4, PLCH1, PLD2, PLEKHA5, PLEKHG1, PLEKHG5, PLEKHG6, PLIN4, PLOD2, PMFBP1, POLE, POLN, POLRMT, POP7, PPARA, PPIB, PPIC, PPIG, PPL, PPM1F, PPP1R16A, PPP1R3A, PPP2R1B, PPP6R2, PRAG1, PRDX4, PREP, PREX1, PRF1, PRICKLE1, PRMT2IP, PRMT9, PRNP, PROP1, PROS1, PRRG1, PSD3, PSMB8, PTCD2, PTCD3, PTCH2, PTPA, PTPN12, PTPN23, PTPRB, PTPRZ1, PXMP4, QPCTL, RAB3GAP2, RAB42, RADX, RAG1, RANBP3L, RAPGEFL1, RASA1, RASSF5, RB1CC1, RBBP8, RBM15, RBM26, RBM33, RBM48, RCSD1, RECK, RELCH, REV3L, REXO1, REXO4, RFX7, RGS18, RHAG, RHOBTB1, RIF1, RIMBP2, RIMOC1, RINL, RNASE6, RNASEL, RNF111, RNF151, RNF17, RNF25, RNF32, ROR2, RORC, ROS1, RPA3, RPAP1, RPGRIP1L, RPS6KC1, RPUSD4, RREB1, RRP8, RS1, RTBDN, RTN2, RTN3, RTN4RL2, RTTN, RUBCNL, SACK1B, SACK1G, SAP130, SAP25, SAP30BP, SASS6, SAXO1, SCARB2, SCGB3A2, SCML2, SCN10A, SCN11A, SCN4A, SCP2, SCYL3, SDC1, SDC2, SDK1, SDR16C5, SEC14L1, SEC16A, SEC31B, SECISBP2, SEMA4B, SEMA6C, SEMA7A, SENP5, SERPINF2, SETD2, SETDB1, SETDB2, SETX, SFMBT2, SFR1, SFTPB, SGSM2, SH3TC1, SHANK2, SHARPIN, SHCBP1L, SHROOM1, SHROOM3, SI, SIAE, SIGLEC15, SIMC1, SIPA1L2, SIRT3, SIT1, SLC15A1, SLC17A1, SLC19A1, SLC22A7, SLC25A21, SLC27A2, SLC27A6, SLC36A1, SLC37A2, SLC38A2, SLC39A5, SLC41A2, SLC44A2, SLC46A2, SLC51A, SLC5A1, SLC5A10, SLC5A2, SLC5A6, SLC60A1, SLC66A2, SLC68A1, SLC6A19, SLC9A2, SLC9A9, SLC9C1, SLF2, SLIT1, SLX4, SMCO3, SMYD1, SNAPC2, SNAPC4, SNRK, SNTG1, SOAT1, SOX13, SOX30, SPACA1, SPAG5, SPATA25, SPATA2L, SPATC1, SPHKAP, SPINDOC, SPNS3, SPTA1, SPTB, SPZ1, SQSTM1, SRBD1, SRD5A1, SRPRA, SRRT, SSH1, SSPN, STAG3, STAP2, STAU1, STIL, STIM2, STK16, STOX1, STRA8, STX17, SUMF2, SVEP1, SWT1, SYCE1, SYCP1, SYCP2, SYDE1, SYDE2, SYNE4, SYNJ2, SYNJ2BP, SYNPO, SYT14, SYT16, SZT2, TACC3, TASOR, TBC1D30, TBC1D31, TBCD, TBL2, TBX10, TBXAS1, TCAIM, TCTN1, TDRD1, TDRD6, TDRD7, TDRD9, TDRP, TEP1, TERF1, TET2, TEX11, TEX14, TG, TGM3, THAP4, THBS2, THEMIS2, THSD7A, THTPA, TICRR, TIFA, TIMD4, TIMELESS, TIPARP, TLR2, TLR6, TLR7, TM7SF2, TMA16, TMC5, TMEM120A, TMEM132A, TMEM222, TMEM266, TMEM270, TMEM38A, TMEM45B, TMEM72, TMEM81, TMEM94, TMPRSS7, TMTC2, TMTC3, TMTC4, TNFAIP2, TNFAIP3, TNIP2, TNRC6C, TNS4, TOM1L2, TONSL, TOPAZ1, TOPBP1, TOR3A, TP53BP1, TP53INP2, TPCN1, TPMT, TPX2, TRAF5, TRAIP, TRANK1, TRAPPC11, TRIM25, TRIM28, TRIM32, TRPM6, TRPV6, TSHR, TSHZ1, TSPAN1, TSPO, TSPOAP1, TSR3, TTC21B, TTC23, TTC3, TTF2, TTLL7, TULP4, UBAC2, UBE2J2, UBE2T, UBXN1, UFSP2, UMODL1, UMPS, UNC13C, UNC45A, UNC93B1, UPK3A, UQCC1, UQCRC1, UQCRQ, URB1, USHBP1, USP11, USP2, USP35, USP42, USP43, USP44, USP45, USP54, USPL1, UTP20, VCAN, VGF, VIL1, VMA12, VPS39, VPS8, VRK3, VWA7, WDFY4, WDR27, WDR62, WDR7, WDR90, WDR97, WFDC2, WNK2, WNK3, WNK4, WRAP53, XDH, XKR4, XKR9, XPC, XYLT2, ZBBX, ZBTB24, ZBTB49, ZC3H14, ZC3HAV1L, ZCCHC8, ZFAND4, ZFYVE16, ZFYVE26, ZMAT1, ZNF202, ZNF217, ZNF263, ZNF292, ZNF317, ZNF394, ZNF446, ZNF451, ZNF454, ZNF473, ZNF518A, ZNF526, ZNF541, ZNF592, ZNF593, ZNF598, ZNF638, ZNF691, ZNF692, ZNF76, ZNF786, ZNF804B, ZNHIT6, ZRANB3, ZSCAN20, ZSWIM2, ZSWIM3
Column: mmc6.xlsx-Table_S5-Unnamed_70

Genes (1136): AAGAB, AATF, ABCA12, ABCB8, ABCC2, ABCF3, ABHD12, ABRA, ACADSB, ACAT1, ACBD5, ACD, ACE2, ACOT11, ACOT8, ACP1, ACRBP, ADAM17, ADAM23, ADAM33, ADAMTS16, ADAMTS18, ADAMTS2, ADAMTSL4, ADAR, ADAT1, ADCY10, ADD2, ADGRD1, ADGRE5, AEN, AFTPH, AGBL5, AGMAT, AGPS, AHI1, AIF1L, AIRE, AK9, AKAP11, AKAP13, AKAP6, AKTIP, ALG6, ALK, ALPK3, AMBP, AMFR, AMOT, ANAPC1, ANGEL1, ANGPTL4, ANKEF1, ANKIB1, ANKLE2, ANKRD22, ANKRD24, ANKRD33B, ANO6, AOAH, AP2A2, AP3D1, AP5Z1, APBB1, APEX2, APOB, APOBEC1, APOH, ARG1, ARHGAP27, ARHGAP32, ARHGEF10, ARHGEF10L, ARHGEF28, ARHGEF7, ARID3B, ARID3C, ARMC2, ARMC3, ARSG, ARVCF, ASB14, ASB9, ASRGL1, ATAD5, ATF4, ATG10, ATM, ATP7B, AWAT2, BAALC, BARHL2, BAZ1A, BAZ2B, BCAR3, BCL2L14, BDP1, BEST3, BFSP2, BICRAL, BIN2, BLZF1, BPI, BRF2, BRINP3, BSN, BTBD16, BTNL9, C10orf71, C10orf90, C17orf75, C1QTNF1, C1QTNF6, C1orf141, C1orf185, C2CD3, C4orf33, C5, C6, C6orf58, C6orf89, C7, C8B, C8orf34, C8orf74, C9orf152, CABP4, CACNA1F, CACNA1I, CACTIN, CALHM2, CALHM6, CAMK2G, CAMSAP1, CAP2, CAPN10, CAPN15, CAPRIN2, CARD10, CATSPER4, CAV1, CBLN3, CCBE1, CCDC141, CCDC146, CCDC157, CCDC178, CCDC183, CCDC27, CCDC30, CCDC38, CCDC40, CCDC71, CCDC73, CCDC78, CCDC82, CCDC83, CCDC91, CCK, CCPG1, CCR4, CCR7, CCRL2, CD101, CD163, CD180, CD2, CD2AP, CD44, CD82, CD86, CD93, CDC123, CDC14A, CDC25A, CDC45, CDCA5, CDCP1, CDH10, CDH3, CDK13, CDK5RAP2, CDKL5, CEND1, CENPC, CENPE, CENPK, CENPN, CENPQ, CENPX, CEP128, CEP250, CEP85, CFAP119, CFAP251, CFAP43, CFAP58, CFAP69, CFP, CHAF1A, CHAF1B, CHCHD2, CHCT1, CHGB, CHST12, CHURC1, CIART, CIC, CIP2A, CKMT2, CLCC1, CLDN18, CLEC1B, CLEC4E, CLEC4F, CLHC1, CLIP1, CMKLR1, CMKLR2, CNOT12, CNPY4, CNTNAP4, CNTRL, COG1, COG5, COL12A1, COL13A1, COL14A1, COL17A1, COL1A2, COL22A1, COL25A1, COL4A2, COL4A5, COL6A6, COMTD1, COQ8A, COQ9, CP, CPA1, CPA5, CPAP, CPD, CPED1, CPS1, CPT1A, CPT1C, CPVL, CPXM1, CRCP, CRISPLD1, CRPPA, CRYBG1, CRYBG2, CSN2, CTC1, CTCFL, CTNS, CTSH, CTSW, CTTN, CTTNBP2NL, CTU2, CX3CR1, CXCL16, CYP17A1, CYP4V2, CYTIP, DAW1, DBF4, DBH, DCBLD2, DCHS1, DCHS2, DCLK3, DCLRE1A, DCLRE1B, DCT, DDIAS, DDX24, DENND1A, DENND1C, DEPDC1, DEPP1, DHTKD1, DHX29, DHX36, DHX37, DIS3L, DISP1, DLEC1, DMRTB1, DNAH8, DNAI7, DNAJB1, DNMT1, DPH7, DRC9, DSC2, DTX2, DUSP8, DYNC2I1, DYNC2I2, E2F1, E2F7, E4F1, EARS2, EBPL, EFNA1, EGFR, EHBP1L1, EHF, EIF2B3, EIF4G3, ELAC2, ELAPOR1, ELMOD3, ELP6, ENPP5, ENTPD2, ENTREP1, EPB41L2, EPB41L5, EPB42, EPG5, EPGN, ERAP1, ERCC6L, ERGIC2, ERI2, ERP27, ESYT1, ETAA1, EVC, EVC2, EVPL, EXO1, EYA2, F11R, F13A1, F5, F9, FAM120B, FAM124A, FAM151A, FAM161A, FAM193A, FAM20C, FAM216B, FAM81B, FANCA, FANCC, FANCD2, FBF1, FBLN5, FBXO38, FBXO47, FBXO5, FBXO6, FCHO1, FGD5, FGD6, FGG, FHL5, FHOD1, FIGNL2, FKBP15, FKBP7, FLII, FLT1, FLYWCH1, FMO2, FN3K, FNBP4, FNDC7, FNIP1, FNIP2, FRAS1, FREM1, FREM2, FRMD4A, FRMPD1, FRYL, FSIP1, FTSJ3, FUS, FXR2, FYCO1, G2E3, GABBR1, GABRQ, GADD45G, GAL, GALNT3, GANC, GARNL3, GAS2L3, GAS6, GBGT1, GC, GCC1, GCC2, GCLM, GCM2, GCNT1, GEN1, GFM2, GIGYF2, GINS4, GIT1, GLB1L, GLDN, GLE1, GLTPD2, GMNC, GOLGA1, GOLGA5, GOLGB1, GOLM1, GOT1, GPA33, GPAT2, GPATCH11, GPC1, GPNMB, GPR107, GPR149, GPR156, GPR55, GPR84, GPRIN3, GRB7, GSTCD, GTPBP10, GUCY2C, GZMK, H6PD, HCN2, HDAC4, HEATR3, HEBP2, HECW1, HELB, HENMT1, HEXIM2, HFE, HFM1, HINT2, HIVEP3, HKDC1, HLCS, HMGXB4, HMOX1, HNMT, HOMER3, HORMAD2, HPS3, HROB, HSDL2, HSPG2, HTATSF1, HTR3B, HUWE1, HVCN1, IARS1, ICAM2, ICE1, IER2, IFNG, IFT57, IGDCC4, IGF2R, IGFALS, IGHMBP2, IGSF6, IHO1, IL17RC, IL17RD, IL18R1, IL33, IL7R, ILK, INHBC, INTU, INVS, IPO4, IRAK1, ITFG1, ITFG2, ITGB7, IYD, JADE1, JADE3, JCAD, JUNB, KANK2, KANK3, KAT2B, KATNIP, KCNA6, KCNE2, KCNMA1, KCNU1, KDM4C, KIAA0319L, KIAA0586, KIAA0753, KIAA1328, KIAA1614, KIAA1671, KIAA1755, KIF17, KIF5A, KIFC2, KIRREL2, KLC4, KLF11, KLHDC9, KMT2C, KNDC1, KRT84, LAD1, LAG3, LAMA1, LAMA2, LAMA3, LAMA4, LAMB3, LAMC3, LARP1B, LARS1, LBP, LCA5, LCT, LDB3, LDLR, LEMD3, LENG8, LEP, LEPR, LIFR, LIPK, LMNA, LMTK2, LRAT, LRBA, LRFN2, LRFN4, LRGUK, LRIF1, LRRC15, LRRC63, LRRC69, LRRCC1, LRRIQ4, LRRK1, LRRK2, LRSAM1, LVRN, LYAR, LYPD3, LYPD4, LYSMD2, LYST, LZTS2, M1AP, MAGI3, MAMDC2, MAN2C1, MANSC4, MAP1A, MAP1B, MAP3K20, MAP3K4, MAP3K5, MAP4K3, MAP7D2, MAST4, MASTL, MATN4, MBD6, MBOAT1, MCM10, MCM3AP, MCM9, MCOLN3, MCTP1, MDC1, ME2, MEFV, MEI1, MELTF, MEP1A, METTL22, METTL25B, MIA3, MICAL1, MILR1, MIS18BP1, MLH1, MMP8, MORN1, MOV10, MOV10L1, MPHOSPH9, MPND, MRE11, MRM3, MROH2B, MRPL35, MRPS26, MSANTD1, MST1, MTHFD1, MUC13, MUC15, MVD, MYBPC1, MYBPH, MYL7, MYO10, MYO18B, MYO5C, MYOC, MYOF, NAGPA, NCAPD2, NCAPD3, NCAPG, NCAPH, NCF1, NCKAP5, NCOA4, NDUFA10, NDUFAF2, NDUFB2, NEDD9, NEIL1, NEK2, NEK4, NEO1, NET1, NEU1, NFKBIL1, NID2, NISCH, NKX6-1, NLRC5, NLRP3, NLRP5, NOBOX, NOTCH3, NOTCH4, NOXO1, NPAS3, NPHP4, NR0B2, NR3C1, NRDE2, NSMCE4A, NSUN5, NTF4, NUP133, NUP160, NUP42, NUTM1, OBSL1, OCA2, OGFR, OGFRL1, OMA1, ORC2, ORC6, OSBP2, OSBPL2, OTUB2, OTUD4, OTUD7B, OXR1, OXTR, P2RX1, P2RY14, PADI2, PALD1, PAPLN, PAPPA, PAPPA2, PARPBP, PASK, PATL1, PBXIP1, PCCA, PCGF5, PCNX3, PCOLCE, PCSK7, PDCD11, PDCL2, PDCL3, PDE4DIP, PDGFRB, PDGFRL, PDIA5, PDLIM5, PDXDC1, PDZD2, PEMT, PEX1, PFAS, PGCKA1, PHACTR2, PHACTR4, PHLDB3, PHLPP2, PHRF1, PHYHD1, PIGG, PIGR, PIH1D1, PIK3C2G, PITPNA, PITPNM2, PIWIL2, PKD1, PKHD1, PKHD1L1, PLA2G4F, PLAGL1, PLAU, PLB1, PLBD1, PLCD4, PLCH1, PLD2, PLEKHA5, PLEKHG1, PLEKHG5, PLEKHG6, PLIN4, PLOD2, PMFBP1, POLE, POLN, POLRMT, POP7, PPARA, PPIB, PPIC, PPIG, PPL, PPM1F, PPP1R16A, PPP1R3A, PPP2R1B, PPP6R2, PRAG1, PRDX4, PREP, PREX1, PRF1, PRICKLE1, PRMT2IP, PRMT9, PRNP, PROP1, PROS1, PRRG1, PSD3, PSMB8, PTCD2, PTCD3, PTCH2, PTPA, PTPN12, PTPN23, PTPRB, PTPRZ1, PXMP4, QPCTL, RAB3GAP2, RAB42, RADX, RAG1, RANBP3L, RAPGEFL1, RASA1, RASSF5, RB1CC1, RBBP8, RBM15, RBM26, RBM33, RBM48, RCSD1, RECK, RELCH, REV3L, REXO1, REXO4, RFX7, RGS18, RHAG, RHOBTB1, RIF1, RIMBP2, RIMOC1, RINL, RNASE6, RNASEL, RNF111, RNF151, RNF17, RNF25, RNF32, ROR2, RORC, ROS1, RPA3, RPAP1, RPGRIP1L, RPS6KC1, RPUSD4, RREB1, RRP8, RS1, RTBDN, RTN2, RTN3, RTN4RL2, RTTN, RUBCNL, SACK1B, SACK1G, SAP130, SAP25, SAP30BP, SASS6, SAXO1, SCARB2, SCGB3A2, SCML2, SCN10A, SCN11A, SCN4A, SCP2, SCYL3, SDC1, SDC2, SDK1, SDR16C5, SEC14L1, SEC16A, SEC31B, SECISBP2, SEMA4B, SEMA6C, SEMA7A, SENP5, SERPINF2, SETD2, SETDB1, SETDB2, SETX, SFMBT2, SFR1, SFTPB, SGSM2, SH3TC1, SHANK2, SHARPIN, SHCBP1L, SHROOM1, SHROOM3, SI, SIAE, SIGLEC15, SIMC1, SIPA1L2, SIRT3, SIT1, SLC15A1, SLC17A1, SLC19A1, SLC22A7, SLC25A21, SLC27A2, SLC27A6, SLC36A1, SLC37A2, SLC38A2, SLC39A5, SLC41A2, SLC44A2, SLC46A2, SLC51A, SLC5A1, SLC5A10, SLC5A2, SLC5A6, SLC60A1, SLC66A2, SLC68A1, SLC6A19, SLC9A2, SLC9A9, SLC9C1, SLF2, SLIT1, SLX4, SMCO3, SMYD1, SNAPC2, SNAPC4, SNRK, SNTG1, SOAT1, SOX13, SOX30, SPACA1, SPAG5, SPATA25, SPATA2L, SPATC1, SPHKAP, SPINDOC, SPNS3, SPTA1, SPTB, SPZ1, SQSTM1, SRBD1, SRD5A1, SRPRA, SRRT, SSH1, SSPN, STAG3, STAP2, STAU1, STIL, STIM2, STK16, STOX1, STRA8, STX17, SUMF2, SVEP1, SWT1, SYCE1, SYCP1, SYCP2, SYDE1, SYDE2, SYNE4, SYNJ2, SYNJ2BP, SYNPO, SYT14, SYT16, SZT2, TACC3, TASOR, TBC1D30, TBC1D31, TBCD, TBCE, TBL2, TBX10, TBXAS1, TCAIM, TCTN1, TDRD1, TDRD6, TDRD7, TDRD9, TDRP, TEP1, TERF1, TET2, TEX11, TEX14, TG, TGM3, THAP4, THBS2, THEMIS2, THSD7A, THTPA, TICRR, TIFA, TIMD4, TIMELESS, TIPARP, TLR2, TLR6, TLR7, TM7SF2, TMA16, TMC5, TMEM120A, TMEM132A, TMEM222, TMEM266, TMEM270, TMEM38A, TMEM45B, TMEM72, TMEM81, TMEM94, TMPRSS7, TMTC2, TMTC3, TMTC4, TNFAIP2, TNFAIP3, TNIP2, TNRC6C, TNS4, TOM1L2, TONSL, TOPAZ1, TOPBP1, TOR3A, TP53BP1, TP53INP2, TPCN1, TPMT, TPX2, TRAF5, TRAIP, TRANK1, TRAPPC11, TRIM25, TRIM28, TRIM32, TRPM6, TRPV6, TSHR, TSHZ1, TSPAN1, TSPO, TSPOAP1, TSR3, TTC21B, TTC23, TTC3, TTF2, TTLL7, TULP4, UBAC2, UBE2J2, UBE2T, UBXN1, UFSP2, UMODL1, UMPS, UNC13C, UNC45A, UNC93B1, UPK3A, UQCC1, UQCRC1, UQCRQ, URB1, USHBP1, USP11, USP2, USP35, USP42, USP43, USP44, USP45, USP54, USPL1, UTP20, VCAN, VGF, VIL1, VMA12, VPS39, VPS8, VRK3, VWA7, WDFY4, WDR27, WDR62, WDR7, WDR90, WDR97, WFDC2, WNK2, WNK3, WNK4, WRAP53, XDH, XKR4, XKR9, XPC, XYLT2, ZBBX, ZBTB24, ZBTB49, ZC3H14, ZC3HAV1L, ZCCHC8, ZFAND4, ZFYVE16, ZFYVE26, ZMAT1, ZNF202, ZNF217, ZNF263, ZNF292, ZNF317, ZNF394, ZNF446, ZNF451, ZNF454, ZNF473, ZNF518A, ZNF526, ZNF541, ZNF592, ZNF593, ZNF598, ZNF638, ZNF691, ZNF692, ZNF76, ZNF786, ZNF804B, ZNHIT6, ZRANB3, ZSCAN20, ZSWIM2, ZSWIM3
Column: mmc6.xlsx-Table_S5-Unnamed_71

Paper: PMC8980745 (part 22 of 35)
